Paper: PMC10962147
Gene lists read by software from the paper's tables and supplementary files (Rummagene). Names were converted to human gene symbols, whatever the organism studied; row order is not kept.

Column: 40001_2024_Article_1730.nxml-Table_2-Gene_symbol
Genes (30): ACAD9, ACOT4, ACOT7, ACOT8, ACSL4, ACSL6, ALDH1A1, ALDH1L1, ALDH5A1, ALOX12B, C2CD2L, CKB, CPT1C, CRAT, ELOVL4, FABP3, FABP6, FADS6, FAR2, FAT3, FFAR4, HSD17B10, LDLRAD4, OSBPL10, PLCH2, PLCL2, PLCXD2, PLD3, PLPPR2, PLPPR5

Column: 40001_2024_Article_1730.nxml-Table_3-Gene_symbol; 40001_2024_1730_MOESM1_ESM.docx-1-Symbol
Genes (30): ACAA2, ACACB, ACOX2, ACSBG2, ACSL1, ACSL3, APOC1, APOC4, APOL3, APOL4, APOLD1, CHKA, ELOVL5, FAS, FAT1, HDLBP, LDLR, LDLRAD3, OSBPL6, PLA2G4A, PLCE1, PLP2, PLPP2, PLPP4, PLSCR1, PLSCR4, PLTP, SOAT1, STARD13, STARD7

Column: 40001_2024_Article_1730.nxml-Table_7-Protein_symbol
Genes (20): ABAT, ACADM, APOB, APOE, CASP10, CASP8, CFLAR, ECHS1, ECSIT, FADD, FASLG, FFAR1, MT-ND6, NDUFAF1, NDUFAF3, NDUFS2, PCSK9, SREBF2, TMEM126B, TRMT10C

Column: 40001_2024_Article_1730.nxml-Table_8-Protein
Genes (6): ACAA2, ACSBG2, ACSL1, ALDH5A1, FABP3, FFAR4

Column: 40001_2024_1730_MOESM1_ESM.docx-0-Symbol
Genes (29): ACAD9, ACOT4, ACOT7, ACOT8, ACSL4, ACSL6, ALDH1A1, ALDH5A1, ALOX12B, C2CD2L, CKB, CPT1C, CRAT, ELOVL4, FABP3, FABP6, FADS6, FAR2, FAT3, FFAR4, HSD17B10, LDLRAD4, OSBPL10, PLCH2, PLCL2, PLCXD2, PLD3, PLPPR2, PLPPR5
